Source: Rummagene, which extracts columns of genes from supplementary tables. Genes are given as human symbols even where the study used another organism, and not in the table's order.

Genes (5): COL1A1 COL1A2 COL2A1 FGFR2 FGFR3
Column: 12920_2021_1063_MOESM1_ESM.xls-Hotspot-Supplementary_Table_1_Summary_of_87_hotspots_included_in_this_study
Caption: hotspots that comprises 82 SNVs, 2 multinucleotide variants (MNVs) and 3 indels (Additional file **1**)  Additional file 1: Table S1. Summary of 87 hotspots included in this study

Paper: PMC8600686
